Paper: PMC10876108
Source: Rummagene, which extracts columns of genes from supplementary tables. Genes are given as human symbols even where the study used another organism, and not in the table's order.

Column: uxad126_suppl_supplementary_material.docx-3-Gene; uxad126_suppl_supplementary_material.docx-5-Gene
Genes (6): ATP6V1G3 STRN IKZF3 RPH3A PTPN4 EPS15L1

Column: uxad126_suppl_supplementary_material.docx-4-Gene
Genes (5): IKZF3 EPS15L1 STRN RPH3A PTPN4
